Source: Rummagene, which extracts columns of genes from supplementary tables. Genes are given as human symbols even where the study used another organism, and not in the table's order.

Genes (6): CTNNB1, CASP8, CYP3A4, PRKCA, CYP1A1, SIRT1
Column: 41598_2023_Article_47901.nxml--Protein
Caption: MMPBSA analysis performed for 8**2**  MMPBSA analysis of hub genes & sinapic acid as a complexPRKCACASP8SIRT1CYP1A1CYP3A4CTNNB1

Paper: PMC10713517
